Gene lists read by software from the paper's tables and supplementary files (Rummagene). Names were converted to human gene symbols, whatever the organism studied; row order is not kept.

Genes (324): BTG2, MMP24OS, ZNF350, MAT2A, TUBA1C, DNMT3A, VPS37C, FHL2, ZNF736, SETX, EMC6, VCP, MYL6B, PISD, TRIR, RSRC1, SH3BGRL3, MKI67, PKMYT1, KHDC4, EZH2, COX6A1, PFN1, STX18, PRRG4, AGBL5, PLK1, NFKBIL1, PAQR4, TIMP1, SH3PXD2A, RUFY2, TRIM39, ZNF227, GUSB, SUPT6H, NT5DC4, ZNF597, ZNF91, ZNF329, LTO1, PDE4B, ALG2, DUS2, AMY2B, TTC7B, AP1S1, ZCCHC3, GSN, CHD6, C9orf85, RMP64, ZNF623, ZNF169, MARCHF2, UBE2C, TAF10, MALT1, TRAPPC1, GPAA1, EMC3, CLTB, RAPGEF1, ZSCAN32, STK40, NT5M, ZNF44, UNC45A, NFKB2, TPX2, B3GALNT2, EXOC3, NDUFA2, CCDC149, CNNM4, MRPL52, ARRDC3, SMIM1, NUP37, COPE, NBPF9, BRK1, IP6K2, H2AJ, S100A4, STK24, HS6ST1, CLCN4, PGPEP1, ADAM15, NUAK2, CYTH3, SLC66A2, CTSD, GPR155, ZNF548, FBXL14, STX5, CMTM5, STX8, TGM2, ZNF808, GPR137, MAP3K6, LYL1, ITSN1, RNASE2, TRIM4, RPP14, EGFL7, C1orf122, SMTN, ZNF160, RRM2, KIFC1, TOB2, PTTG1, CD151, COPS9, PSMD13, ELOVL6, ZNF180, UBP1, AQP1, HNRNPA3, AURKB, MAPKAPK5, PSMB1, ZNF841, PRDX6, HARS2, ZFP3, CEP68, UBA1, ASTE1, LAMTOR2, SCLT1, ZNHIT1, PNKD, TYMS, RBM22, TBCB, SEPSECS, BAG5, ZNF844, SMCHD1, HCAR2, TMEM161B, SSR2, ZNF264, TUBG1, MOCS3, QTRT2, KDSR, FAH, CORO1A, RUFY1, ASGR2, SLC25A53, ROMO1, RPS19BP1, FOXM1, RPA2, FSTL3, CDC37, KANSL2, PDE8A, SCD, ZNF136, SNF8, ZFP62, CDC20, ZNF671, TLN1, BIRC5, TK1, ZNF140, P4HB, ICA1, DFFB, PDZK1IP1, MGLL, HNRNPH3, COX6B1, COX5B, MED16, ERCC3, ZCCHC8, POLR2J, GCAT, ZNF561, POLE4, INTS6L, ANAPC11, GAA, YY1AP1, CEBPE, STARD7, FDFT1, ASL, DNAJC4, SIAH1, G6PD, GGA3, GSK3A, ATXN7L3B, MUC1, IMPACT, PRAM1, GYPC, RENBP, OS9, DDX20, MCM6, ACTN4, CBLL1, RGS6, PEX5, ARFIP1, NUDT22, BAD, PRKRA, MSANTD2, DUSP6, INIP, CLEC7A, ENSA, ZNF830, NCBP2, MGAT4B, POLR2C, CRTC3, CITED4, RFXANK, TIMM17B, HEATR5B, CLPB, MPST, E2F1, CHCHD1, TESC, DCUN1D2, SFRP2, ITPR1, UTP23, MRPS16, NOL4L, ZNF7, CTDNEP1, BTN2A1, WDR82, STIM2, GUK1, ARHGAP25, TMEM115, CPNE1, ZSCAN25, SRA1, SMAD7, MOAP1, GAS2L1, TMEM38A, S100Z, ATP5PD, FTL, BAG6, HADHA, HDGFL2, ZNF101, ZNF737, ZNF146, PDE7A, SPAG5, MAN2B1, RAB9A, TREML1, ZNF473, MBTPS1, CTIF, PPP1R8, MAP2K2, THAP6, PSMB7, SERINC2, PSMB6, UROD, LY6G5C, SF3B5, ETFA, FAHD1, VDAC3, NSD2, ITGB5, PPHLN1, POLR2L, SLC66A3, AHCYL2, MS4A1, MYBL2, SLC25A43, SHLD1, RNF181, ZBTB2, KHDRBS1, LDB1, HM13, NUDT2, NCAPG2, ZNF14, ALDH9A1, TXNL4A, HEATR3, PTMS, PLD2, PLTP, MRC2, NCLN, H2AC25, CATSPER1, RNF208, USPL1, ROGDI, MRPS35, MIIP
Column: 13073_2021_924_MOESM1_ESM.docx-6-GENEID
Caption: infection type. We used three different unbiased feature selections prior to constructing the model: (**1**)  Additional file 1: Supplementary Methods and Supplementary Tables S1-S13. Table S1. Genes Without Microarray Probes. RNASeq-based classifier genes present in the microarray dataset. Table S2. Additional Demographics of Candidemic Subjects. Additional demographic information on all candidemic subjects. Table S3. Clinical Information on Subjects with Candidemia. Additional clinical information on all candidemic subjects. Table S4. Comparator Phenotypes – Discovery Cohort. Responsible etiologies/pathogens for all bacterial, viral, and SIRS comparator phenotypes included in the discovery cohort of the analysis. Table S5. Comparator Phenotypes – Validation Cohort. Responsible pathogens for all bacterial and viral comparator phenotypes included in the validation cohort of the analysis. Table S6. Significant biological process modules by WGCNA, Candida vs. Healthy. Biological process modules by WGCNA, divided by cluster. Table S7. Unique genes, Candida vs other pathogen classes. Genes uniquely differentially expressed during candidemia compared to all others. Table S8. Top functional annotation clusters, Candida vs other pathogen classes. Top 5 functional annotation clusters, Candida vs other pathogen classes, sorted by descending enrichment score. Table S9. Confusion matrices for the multinomial classifier. Confusion matrices for the multinomial classifier, demonstrating high test accuracy for all studied infection types and healthy controls. Table S10. Signature performance is not associated with important clinical variables. Correlation of clinical variables and signature performance. Table S11. Ramilo, et al. Validation. Confusion matrix for classifier performance in the Ramilo, et al. validation dataset. Table S12. Tsalik, et al. Validation. Confusion matrix for classifier performance in the Tsalik, et al. validation dataset. Table S13. PBMC Validation. Confusion matrix for classifier performance in the PBMC validation dataset

Genes (323): ASGR2, SMIM1, MAT2A, CHD6, BRK1, PISD, YY1AP1, NBPF9, CTIF, ZNF736, LYL1, ZNF350, SERINC2, CEBPE, MRPS35, PRRG4, ZCCHC8, ZNF160, HADHA, MYL6B, MAN2B1, RPA2, S100A4, MBTPS1, PGPEP1, ZNF44, PTTG1, B3GALNT2, TK1, NUAK2, ZNF737, PLTP, CBLL1, ZNF146, STX18, GYPC, UBA1, ZNF14, CITED4, STARD7, SUPT6H, DNAJC4, SMTN, MRPS16, ZNF671, C9orf85, SEPSECS, PSMB6, SCLT1, TIMP1, CDC20, CYTH3, UNC45A, TTC7B, G6PD, ZNF830, ZNF329, H2AJ, ZNF841, UTP23, TYMS, ATP5PD, RUFY1, FHL2, PDE8A, IMPACT, RGS6, QTRT2, NCBP2, STK40, RPP14, ZNF91, HNRNPA3, FSTL3, ZNHIT1, SLC66A2, ROMO1, ZNF844, MRPL52, STK24, CTSD, MOAP1, RSRC1, HNRNPH3, TGM2, ARHGAP25, COX6B1, CLCN4, ARFIP1, ERCC3, ZNF548, SLC25A53, CLPB, TLN1, MSANTD2, SHLD1, PRKRA, POLR2J, GAS2L1, TIMM17B, UROD, MAPKAPK5, ZNF808, ZNF561, PPHLN1, GSN, MPST, NCAPG2, TMEM161B, CMTM5, VPS37C, RPS19BP1, FAHD1, CORO1A, PDE4B, CATSPER1, VDAC3, TBCB, ANAPC11, ADAM15, TREML1, TPX2, KIFC1, TRAPPC1, TAF10, BAG6, C1orf122, S100Z, TXNL4A, LAMTOR2, LDB1, ZSCAN32, SFRP2, RMP64, EZH2, DNMT3A, FOXM1, MAP2K2, RAB9A, DUSP6, ZBTB2, ITPR1, MIIP, SLC66A3, ZNF264, PDE7A, RENBP, ZNF623, SLC25A43, GPAA1, ASL, BTG2, HEATR5B, IP6K2, TOB2, P4HB, INTS6L, MALT1, SH3PXD2A, NUDT2, GGA3, RBM22, INIP, AGBL5, NSD2, ELOVL6, ZNF227, SCD, HARS2, SPAG5, CNNM4, COX6A1, ZNF169, GCAT, ZNF101, ZNF180, STX5, OS9, PPP1R8, SETX, RAPGEF1, PTMS, POLR2L, NCLN, BTN2A1, KDSR, ENSA, HS6ST1, ZNF597, ZCCHC3, CHCHD1, MCM6, RNASE2, ZNF7, PNKD, TUBG1, CTDNEP1, LY6G5C, PRDX6, PSMB1, ZNF136, COPE, POLE4, PFN1, SSR2, SMAD7, WDR82, UBP1, ZSCAN25, FBXL14, CCDC149, TMEM115, RNF208, CD151, MUC1, MAP3K6, MARCHF2, ITSN1, DDX20, EXOC3, NOL4L, ASTE1, LTO1, AP1S1, THAP6, FTL, AHCYL2, NFKBIL1, ALDH9A1, EMC6, NT5M, SNF8, ALG2, FDFT1, PLK1, NDUFA2, ETFA, MRC2, TRIM4, STIM2, HEATR3, DFFB, PDZK1IP1, FAH, ZNF140, SH3BGRL3, COPS9, MGLL, E2F1, RNF181, ROGDI, PSMB7, KHDC4, MED16, VCP, COX5B, ZFP3, POLR2C, CRTC3, ATXN7L3B, MMP24OS, EMC3, SMCHD1, DCUN1D2, KHDRBS1, STX8, PKMYT1, GSK3A, DUS2, CLEC7A, KANSL2, MYBL2, TMEM38A, H2AC25, TRIR, USPL1, BAD, CDC37, GUK1, MKI67, TUBA1C, ICA1, MGAT4B, AQP1, GPR137, SF3B5, NUP37, NT5DC4, NUDT22, NFKB2, AURKB, BIRC5, PEX5, ITGB5, AMY2B, ZNF473, GUSB, TRIM39, PSMD13, RRM2, PLD2, UBE2C, SIAH1, MS4A1, GPR155, CEP68, CPNE1, CLTB, HM13, TESC, SRA1, GAA, PAQR4, RFXANK, MOCS3, ACTN4, EGFL7, BAG5, HCAR2, ZFP62, RUFY2, ARRDC3, PRAM1
Column: 13073_2021_924_MOESM1_ESM.docx-6-SYMBOL

Paper: PMC8259367
